Gene lists read by software from the paper's tables and supplementary files (Rummagene). Names were converted to human gene symbols, whatever the organism studied; row order is not kept.

Genes (9): MB, PC, CD44, NPPB, PPP1CB, GRP, CRYGD, OPN1SW, PCNP
Column: 1752-0509-6-88.nxml--State_variable_name
Caption: 9 varied mammalian circadian clock parameters (Table 1) and the 16 state variables (Table **2**)  Description of the mammalian circadian clock model state variablesMPBNMCMBPCPCPPCCCCCCPPCCPPCNPCNPINBCBCPBNP

Paper: PMC3483253
